Gene lists read by software from the paper's tables and supplementary files (Rummagene). Names were converted to human gene symbols, whatever the organism studied; row order is not kept.

Genes (89): PKNOX2, ROR1, C1QTNF3, TRAM2, EMILIN2, TGFB2, DNM1, BNC2, TRABD2B, FGFR1, OLFM2, SPON1, HRH1, DST, LRRC17, PIK3R1, SMARCD3, CTNS, OLFM1, ANGPTL2, NCKAP5L, LOXL1, SESN3, DRC11, GPRIN3, PGR, NT5DC2, SORCS2, GAS7, SMOC2, CXXC5, GXYLT2, GHR, COL5A3, TRERF1, DISP1, TMEM252, EPHB3, NTS, PCSK5, TSHZ3, ASRGL1, MKI67, ZNF423, ANO4, REV3L, COL16A1, COL26A1, ANXA2, THBS2, CACNA1G, AXIN2, COL1A2, SFRP1, NAV1, SPARC, GABRB1, ZNF385D, CD276, LDB2, CLEC2L, ARHGEF6, IGF1, ADA2, NYNRIN, CCN4, CCDC80, PGM5, HR, COL5A2, COL3A1, SLCO4C1, ROR2, GADD45G, ARHGEF17, SAXO2, DBN1, UST, CELF2, MEIS3, CROCC2, CHST11, POP1, ISLR, LPGAT1, PAPPA, AHDC1, DENND2A, CORO2B
Column: 40104_2025_1318_MOESM2_ESM.xlsx-S26-Unnamed_1; 40104_2025_1318_MOESM2_ESM.xlsx-S28-Unnamed_4; 40104_2025_1318_MOESM2_ESM.xlsx-S30-Unnamed_9; 40104_2025_1318_MOESM2_ESM.xlsx-S33-Unnamed_7

Genes (167): CEBPD, ZNF608, PDK4, GHSR, CDC42EP2, FOXS1, TRIM56, IL18BP, DKK1, TNFAIP2, SQOR, ARL4D, OGFR, CRIM1, GALNT15, TRIB3, UAP1, IFIT5, LNPEP, SUSD6, JADE2, RNF152, NHS, STRADB, IL6ST, HERC5, HERC6, TDRD7, FGF10, EFHD1, TXNIP, RBKS, PPIF, BHLHE41, RGS1, SLC25A28, ADAMTS3, IRF1, MEDAG, ZNFX1, KLF6, FBXO33, ADRA2A, FUNDC1, XRN2, RGS2, PNMT, LSP1, EVA1C, MAFF, LRRC30, SHISA5, ISG20, MNMIP1, SMTN, GINS3, EPSTI1, HIP1R, SCARA5, CDKN2AIP, SFMBT2, JDP2, PNPT1, ARMC12, WNT7B, IFIT2, RNF114, RSAD2, KHNYN, CFLAR, IFI6, CTDSPL, KLF4, RASD2, IFI44L, LY6E, CD274, UGCG, FAM178B, RNF213, IRF9, SLC15A3, INSIG1, PGD, PPL, CUX1, MOB3B, IL6R, RNF19B, KRT80, RIGI, ACSS1, TMTC1, STOML1, CAPG, PML, DRAM1, TRIOBP, NDRG4, ANGPTL4, RASD1, TNFSF15, ATAD1, RTP4, CTSV, IRS2, TPRG1, DHRS3, UMAD1, TRANK1, ZBTB16, TRIM25, WFDC1, STAT1, RTN1, LAYN, TTF2, DACT2, KIF1B, NFIL3, FCN1, DHX58, KLF9, TRAF1, FOSL2, TRIM21, PSMF1, IFIH1, FGR, TNFSF10, TMBIM1, ELF4, MAFB, PPA1, KCNE4, TENT5B, FOS, SFXN1, IFIT3, HS3ST1, TAGAP, SHROOM3, SERTAD1, SLC2A1, EIF2AK2, SLC3A1, CMTR1, ISG15, SDK1, C1R, SDC4, UBE2L6, RNF39, FKBP5, FHIP1A, MCL1, CYSTM1, UBA7, MX1, NAMPT, PARP9, LAG3, TGM2, PRDM8, GADD45B, TRIP10, CEP295NL
Column: 40104_2025_1318_MOESM2_ESM.xlsx-S28-Unnamed_1; 40104_2025_1318_MOESM2_ESM.xlsx-S33-Unnamed_3

Genes (134): EPAS1, ZBP1, ECI2, SLC22A4, IFI6, FAM178B, TRIM56, PARD6B, ARL4D, CLIC1, SULF2, PLEKHG6, IP6K2, CEBPB, BSN, CD9, LXN, IKBKE, GADD45B, INPP5J, KRT80, LGALS4, SLC28A1, RSAD2, SBNO2, GCLC, WNT7B, FGR, TGM2, DHX58, IL6R, GLRX5, NECTIN2, VWA7, FXYD4, HES4, GRN, HMOX2, CST6, CYSTM1, LSP1, WFDC1, BTBD16, TXNIP, TRIP10, GINS3, DDIT4, ZBTB16, OSM, CEP295NL, EFNA3, ARID5B, ATP2C2, PML, MAFF, IER5, CBLC, PPIF, TIMP2, SH2D4A, SPATA9, TENT5B, SUSD6, SMURF1, FLNB, FOS, ANGPTL8, ENO2, FOSL2, SH2D3A, TMEM92, RUFY4, GLRX, KLF6, SCARA5, SLC25A33, CEBPD, PDP2, CTDSPL, HOGA1, IDH2, UNC93A, CBLN3, IRF1, STYXL1, MEDAG, KHNYN, KCTD19, ANGPTL4, TLCD1, EFNA1, STOML1, NDRG4, HTR2B, HCRTR1, RBM20, CNP, TEAD4, PLB1, JADE2, SCLY, CCR7, SEMA3G, DACT2, KIF1B, TINAGL1, KLF9, RBKS, EXOC3L4, MNMIP1, MCL1, PEBP4, ITGA3, FCN1, RNF114, RAB25, ACER1, SMTN, CUX1, CMPK2, FAM76A, TTLL1, ZFP36, TRAPPC10, P2RY6, RASD1, LRP10, LGALS3BP, RIPK3, ABCC3, PIM3, SDC4, VAV1, CDH16
Column: 40104_2025_1318_MOESM2_ESM.xlsx-S28-Unnamed_2

Genes (50): KLF9, FCN1, LSP1, CUX1, RSAD2, RNF114, IRF1, ANGPTL4, FOS, PPIF, SDC4, CTDSPL, WNT7B, DHX58, CEBPD, SCARA5, GINS3, NDRG4, GADD45B, RBKS, TRIM56, TENT5B, DACT2, MAFF, FAM178B, MEDAG, IFI6, KLF6, KIF1B, TRIP10, FGR, TGM2, KHNYN, JADE2, IL6R, MCL1, KRT80, CYSTM1, FOSL2, SMTN, CEP295NL, RASD1, SUSD6, WFDC1, STOML1, PML, ARL4D, ZBTB16, TXNIP, MNMIP1
Column: 40104_2025_1318_MOESM2_ESM.xlsx-S28-Unnamed_3; 40104_2025_1318_MOESM2_ESM.xlsx-S33-Unnamed_2

Genes (86): ANXA2, ROR1, PGM5, FGFR1, POP1, COL5A2, TGFB2, DISP1, AHDC1, SPON1, SAXO2, TRABD2B, HRH1, GHR, SORCS2, CHST11, ISLR, COL5A3, PCSK5, SPARC, HR, COL26A1, LDB2, DBN1, REV3L, CACNA1G, COL3A1, MEIS3, GADD45G, CELF2, ZNF385D, CCDC80, DST, COL1A2, ASRGL1, NCKAP5L, LPGAT1, TRAM2, ADA2, LOXL1, ANGPTL2, NAV1, DRC11, OLFM2, DENND2A, TRERF1, SMARCD3, CLEC2L, ANO4, CTNS, OLFM1, ROR2, MKI67, NYNRIN, TMEM252, PGR, NTS, NT5DC2, COL16A1, IGF1, ZNF423, GPRIN3, CD276, TSHZ3, CCN4, GXYLT2, EMILIN2, SMOC2, GABRB1, THBS2, SFRP1, DNM1, GAS7, PKNOX2, C1QTNF3, CXXC5, CROCC2, EPHB3, AXIN2, PIK3R1, ARHGEF17, BNC2, SESN3, CORO2B, PAPPA, UST
Column: 40104_2025_1318_MOESM2_ESM.xlsx-S28-Unnamed_5; 40104_2025_1318_MOESM2_ESM.xlsx-S33-Unnamed_9

Genes (88): SUFU, SRRM3, FEZ1, PKNOX2, REV3L, SPTBN4, PALD1, SPDEF, PLXND1, SMOC2, PDE11A, LMTK1, ADAMTS14, PSD2, APCDD1, PLD4, MEX3A, NTN1, FBLN1, SAMD8, FSCN1, PTK7, ISYNA1, COL26A1, EFCC1, P2RX5, FAT2, GNAT1, COL23A1, CACNA1G, CXXC5, RTN2, EMID1, B4GALT1, GAS7, SSC4D, CIBAR2, TRPV3, INPP5A, CTNS, CNIH2, SLC26A6, CROCC2, FYN, PIF1, COL1A1, PAQR7, DST, OPRL1, AHDC1, ASRGL1, TTYH3, RNF144A, ESR1, SYT2, COL7A1, ADGRA2, FSD1, SPTBN5, SAMD11, PRRX2, COL6A2, ARHGEF17, MAP4K4, ZFPM1, PADI6, FLRT1, NUMBL, SAMD14, RIPOR3, TTC7A, LFNG, ANTXR1, ANGPTL2, C1QTNF1, TMEM121B, SPARC, SDK2, TIGD3, FOXRED2, DLGAP1, TOP2A, SLC29A4, MAPK15, PTH1R, DNM1, COL6A1, CELF2
Column: 40104_2025_1318_MOESM2_ESM.xlsx-S28-Unnamed_6

Genes (24): PKNOX2, PGR, ARHGEF17, CROCC2, SMOC2, CORO2B, GAS7, CACNA1G, SORCS2, CTNS, AXIN2, SPARC, POP1, DNM1, ASRGL1, AHDC1, CXXC5, NAV1, REV3L, COL26A1, DST, ANGPTL2, CELF2, LOXL1
Column: 40104_2025_1318_MOESM2_ESM.xlsx-S28-Unnamed_7; 40104_2025_1318_MOESM2_ESM.xlsx-S33-Unnamed_8

Genes (1680): RGS2, FAM110A, SPRY2, TCF15, SLC26A1, NAALADL2, TDO2, GRK3, VILL, CACNA2D1, TMEM158, TGFB2, ZFP36, WNT16, CEBPD, SLC5A11, MEX3B, SYNJ2, LAD1, GPNMB, ABCA3, LAMP5, BTC, OGN, GLUL, STAT1, IRS2, PLD4, LRRC1, ROGDI, ARL4D, STAC, ATP2B2, DUSP4, CTSO, MPZL1, WHRN, SMARCA1, COL15A1, HRC, MEI4, LCORL, PTX3, CCN4, ADGRA2, SEC14L3, NRIP3, RGMB, LRP10, CSRNP1, FRMD4A, DENND2A, DAPK1, CTSV, LNPEP, LY6E, ADORA2B, KY, ARSI, CRIM1, CSF2RB, XIAP, PITPNM1, COL6A5, TNFSF15, RGS4, RACGAP1, CHST15, SLC68A1, CMTM7, SDSL, DUSP1, INSYN2A, BCL2L15, PRND, CRY1, SLC30A2, PTGFRN, IGF2BP2, KLK4, LAMB1, RGS20, MOCS1, DAAM2, FAM111B, LSP1, SLC16A4, KLF4, CBLC, EXT1, SLC45A3, MAL2, SOBP, ARPC1B, FN1, TNFSF13B, MRS2, NPTX2, SAMD9, TMEM176B, SLC2A10, DGKE, PTPRJ, CRYL1, PTPDC1, ADA, AKAP7, ABCA2, COL16A1, SLC35B4, TNC, CLUH, ZFHX4, KCNA6, SPATS2L, MAGEE2, SLC35F4, HAL, JAKMIP2, FMN1, CFAP46, NPDC1, PPM1L, MVP, DHCR7, CDC50B, PLOD2, ACSS1, PNPLA2, CFAP157, RPH3AL, SLC46A3, CRISPLD1, PLLP, ZNF618, BCL2A1, TJP2, BST1, C1QTNF2, GPC1, RGS10, PATJ, HK3, PNPLA1, SCIMP, ROR2, TGFB1, KIF5C, UBALD2, GDPD2, ITGB6, FAM174B, ESR1, TMEM63C, CXCR2, FBXL22, GRID2IP, NUDT7, SHROOM3, CFAP221, GM2A, LIFR, IGSF1, SAXO2, ACVR1B, IFNE, ZNF423, LRATD2, STRADB, MPDZ, SLC28A3, STUM, RGMA, IRF4, PGK1, RET, OXSR1, IGDCC3, PRRX2, SLITRK6, IGSF5, DACT2, CCKBR, RBM43, ADA2, RICTOR, VCAN, FAT2, ANKRD66, CCND3, FRAT2, ISLR2, PLEKHA4, UBE2L6, GPT2, SLC16A1, FGF21, PMEPA1, DHCR24, CDYL2, OSM, FNDC4, UGGT2, SQOR, NAMPT, NLN, BFAR, MSH2, SMURF1, LYN, CTNS, ISYNA1, EFHD1, DNAH1, TULP1, MYO5B, CXXC5, FJX1, CHN2, PLEKHG6, RAB20, AGTR2, B3GNT6, CASP7, IKBKE, XAF1, TRERF1, SLC25A48, SPTBN2, TBC1D32, RCOR2, ATP2C2, TTC22, TNK1, CMTM4, PEG10, INPP5J, DDO, RCAN1, CDSN, CBX6, SLC25A33, PPFIBP2, ARMCX4, CA3, RAP1GAP, RTP4, NPR2, COL3A1, AMOTL2, PDCD1LG2, B3GALT1, MMP24, NGFR, HSPB8, BAIAP2, MAP2, NME9, HERC6, SMOC2, TDRD9, IL2RA, DPYSL3, GRK7, SLC12A3, PTDSS1, TPRG1, KIAA2012, SLC52A3, SUSD6, HIF1A, RNF39, RAPGEFL1, ACP3, NET1, CLN3, FAM177B, NCAM1, FABP7, ALPK2, SLCO4C1, TRPM3, CAB39L, GALNT15, IGSF21, ANXA6, CITED2, GRB7, CHGA, UBC, SOX17, ZFYVE27, TGIF2, ADAMTS20, EPSTI1, CIBAR2, HKDC1, RIMS2, HNF1B, TC2N, SLC39A2, ELF4, UGCG, GRHL2, NEFM, CHRM2, EFNA3, PLCD1, PROM2, TGFA, TNFSF10, MORC3, TOR3A, PGR, CEP170, GNAT1, WFDC1, COQ7, DZIP1, SLC3A1, TNR, MYH7B, DEGS1, OSGIN1, SCPEP1, GATM, NRK, SEMA3D, TRANK1, CCDC159, CERKL, FREM1, GPRIN3, KCNC3, CROT, SLC26A3, BSN, TCF7, GDA, LDLRAD3, RHOBTB1, SLC25A15, CCL28, FEZ1, RASGEF1A, MX2, ZBTB3, PIK3R1, PROB1, DPY19L1, KCP, HSH2D, BRINP3, FAS, ABCC3, SSUH2, LMTK2, TSHZ3, EZR, ADAR, PLEKHA7, ITGB8, APLNR, STOX2, NDRG1, NES, CXCL9, SUSD5, TTC39B, SLC29A1, CDON, FSCN1, STK17B, PSMB9, SLC6A1, SCN5A, CD22, ENPP4, METTL18, CLIC5, PRR5L, GDPGP1, DACT1, TSGA10IP, CA6, METTL9, ATRNL1, SPINK7, CDK1, PLIN2, ETS2, TFAP2C, PAPPA, TRIM25, CDS1, AGRN, PLCH1, CX3CR1, BMP6, SEMA3G, PFKFB4, EREG, TRPM6, MYCL, ALDH18A1, HS3ST1, SLC22A4, UNC13C, NEDD4L, NUPR1, ANO4, NLRP1, RFX6, GUSB, DDAH1, KCNK5, PAX8, PNMT, TRAPPC10, FAM81B, SH3GL2, KIF13B, WARS1, AK5, ATAD1, TAFA3, ZNF514, PPL, FBXL7, CFLAR, EXOC3L4, AMACR, TSPAN11, MFHAS1, TMTC4, AGTRAP, LIMK2, TTC29, MEDAG, LRRTM1, CERS6, HIP1R, CCNB3, RTN2, FANCL, FAM81A, FAIM2, SCN2B, LYPD5, SBK1, CCN6, ANGPTL2, PHF11, KBTBD11, FRY, GMPR, TCIRG1, PTTG1IP, KCNE4, EIF4EBP1, EID2, ADGB, CIB1, RSBN1, BCAS4, TTLL1, ARID5B, DIO2, SLC30A5, SLC7A1, SUSD4, ARK2C, SAMD14, PI16, THBS2, ANGPTL4, OXTR, ZC3HAV1, MAP1B, CXCL10, B3GLCT, FXYD4, GANC, ARMC12, RUBCN, SLC18A2, S1PR2, FSTL1, KCTD17, CPNE4, SDK2, ACADS, PLXNC1, LIPH, CDH16, FBLN7, SEZ6L, CRIPTO, AASS, GPC3, RNFT2, CREG2, PML, TIFA, NAT16, FAM221A, BMPER, SLC15A1, CAMKMT, CHST2, ANO10, ASL, SNCAIP, CNP, ERAP1, MEGF10, CD7, FGD6, SLC2A13, NECTIN2, ADCY8, FAM13A, DNASE1L3, SNAPC1, CDH4, RBP1, PROX2, NALF1, CUX2, GCNT4, PROM1, USP25, SH2D4A, SGK1, WDR17, ATP6V0A2, RALBP1, VIPR2, CACNA1G, LOX, FGFR1, RASSF8, CILK1, NOL4L, MAFK, ASGR2, FAM107A, SHISA5, DMXL2, ARHGEF38, ATP10D, CAP2, SPAG6, FHIP1A, EFHC1, DDX52, DTNA, MTCL2, MLKL, CSRP2, CLIC1, CCNJL, TMEM213, RNF128, GPC4, UPB1, IL7R, ABHD2, CRB3, EFCC1, NKAIN1, SERHL2, EPAS1, COL28A1, STX1A, DPYSL4, ZNF185, TFEC, CCDC60, ASTN2, TMTC1, SEMA3F, DCDC2, CCDC82, HS3ST3A1, TIMD4, EHHADH, PPP1R3G, LAMA4, WDR86, TRPA1, PSTPIP1, TSPAN33, SSTR2, ANOS1, MEP1A, MEP1B, IL6ST, CLEC4F, PRSS8, ZNF696, MOXD1, UNC13B, PDP2, TAF4B, ENTREP1, RSPO1, CDC40, NRARP, LGI2, HEXB, ZBTB10, ARHGEF28, FAM110B, VANGL2, VASH1, PARD6B, ABCC5, TTLL6, GINS3, SLC9B2, VWA7, FLNB, RTN1, CDH1, QSOX1, KRTCAP3, PRSS16, PUM3, NABP1, MAD2L2, TAP2, PCK2, CADM1, MGST3, GJB2, ELF3, STK32C, ITGA11, CCDC125, SLC4A4, ASRGL1, ZNFX1, NGEF, APOBEC1, CD207, SSC4D, VAV1, RCN1, PRR15, ADAMTS3, LPGAT1, SH2D3A, REXO2, IL36R, ADCY5, CMTR2, PCK1, PSMA2, FADS2, PRPS2, LTBP1, FOXE3, CD9, TMEM132C, COL9A3, DYSF, TCEA3, GLRX, PLAC8, IL1RN, BDNF, LRRC17, EMID1, SLC26A7, MYO1E, PGBD5, AQP8, DST, CNTN4, LMNTD1, SYT11, MMP17, DAB2, ABHD1, SYNE2, VCPIP1, IL33R, WDR49, TNIP3, SLC5A1, SKP2, FOXQ1, ZNF467, BMX, SORL1, CCDC158, AGXT, PRKAR1B, MSX2, PIK3R3, PRIMA1, PSMB8, PAQR5, CERK, PARP12, BNC1, STARD5, HEYL, SACK1G, GHSR, PLD5, IGSF10, SUSD1, TMEM100, BNIP3, HACD4, NOSTRIN, GCM1, INTS9, RIMKLA, CBS, ABHD17C, TCF4, ZDHHC2, PECAM1, PCSK5, CD5L, INSIG1, GDF6, SERTAD4, ATXN3, MTUS1, SGCE, RNF144A, EZH2, SCARF2, TAF3, TTF2, SLC27A4, SNAP25, TRIB3, PROS1, APCDD1, EFNB2, PMAIP1, MYCBP2, SNAP91, PARP9, RAB29, DHX58, ST3GAL2, MAFF, NECTIN1, TPBGL, SLC13A4, LFNG, CLCA2, SLC25A38, PARP3, SOAT1, RAB17, AGTR1, FGF9, CNTNAP4, RBKS, NTM, ZNF385D, NDRG4, DOCK5, COL4A6, GADD45B, ISLR, SULF2, TMEM116, SLFN12, GPR150, HTRA1, S100G, TIMP2, KAZN, IL20RA, PLXND1, CLIP4, CCL26, ILDR2, UNC93A, ST8SIA4, SLC15A3, OLFM1, KIF1B, EPHA1, CDH6, SLC7A2, PTGS1, SKP1, MDGA1, HOOK1, PSEN1, OC90, PTPRS, LRRC38, STOML1, CDC42EP2, RBMX2, HAO1, TENT5B, RNF213, HES4, NLRC5, CIITA, DMD, SESN3, GXYLT2, WNT7B, TMC4, IRF1, SLC22A23, FRRS1L, SDC4, SERTAD1, SPEF2, SUFU, PGAM2, SEMA6A, BMP2, DENND2D, NTN1, SLFN11, SLC12A1, LEPR, COL1A2, CPT1A, CLDN7, FSD1, PODN, RFC2, TTR, NRG2, THBS4, AGR2, SLC28A1, MET, GAREM1, MTCL3, CWF19L2, PAK3, MAPK15, GPATCH11, HERC5, ARID5A, CEP89, CCDC80, SDK1, GRN, SLC44A4, SCUBE2, MESP2, ABCB10, PYGO1, PTPN22, MRPL32, ERBB3, MANBA, FBLN1, SC5D, SLC36A2, MOBP, PLAG1, SFXN1, HSPA12A, ABCC8, TMEM106C, GRM8, PARN, SORCS2, ELAVL2, ROBO1, SPP1, VANGL1, GTF2E1, CD79B, GCHFR, PROCR, BCAS3, PTGER4, GGCT, SLC60A1, DNM3, SYNRG, ZNF804B, C5AR2, ACOT8, LRRC30, P2RY14, SOWAHB, TM4SF1, ECI2, BHLHE41, ACSM1, MMD, NIBAN1, GALNT6, ALS2CL, TRIM26, EPHA4, MARVELD2, CASP8, RBM20, RNF19B, AQP9, TNFRSF13C, LURAP1L, EHD4, BPI, SCN4B, RIMKLB, PDP1, SEMA4B, F11R, C2, MYH10, FAM234B, ALDH1A2, MFGE8, IFIT3, NAV1, TEAD4, RASGRP2, EPHB1, TTYH3, TMEM52, STXBP3, SLC38A2, SLITRK3, ADGRV1, CLDN3, KCNH2, SLC44A5, GPC6, NPC1, SH3GL3, GAS7, CHMP4C, CELF4, ITGA3, EIF2AK2, EMB, CYSTM1, TMEM125, LHFPL2, IVNS1ABP, TIPARP, GGT1, EDN3, CMTM3, BUB1B, CACNG1, IL16, HMOX2, CCNB1, FAM76A, TINAGL1, FOSL2, TNFAIP2, STK33, HMGCR, SLC5A6, MST1R, CROCC2, HNF1A, FBXO40, MASP1, COL26A1, ARHGEF5, NLGN2, GLT1D1, PLEKHG3, RASSF1, TMBIM1, MFAP3L, GAA, CASZ1, TMEM98, S100A11, BTBD16, C1QTNF1, BATF2, PPP2R2C, B3GALNT1, CAPS, CACNA1A, MBTD1, MAP4K4, EFHB, RAB3B, CXCR1, PRTFDC1, ST6GALNAC3, HIGD1A, FABP3, PISD, GPR18, MAP1A, SBNO2, WNT2, HOXB5, TGFBI, SOCS6, CPE, LUM, GPLD1, FAABTP, ATG10, PIP5K1B, NRP1, FIBIN, NR1D1, CHST11, TMEM184A, PYROXD2, DBX2, SFRP2, PALD1, PIK3C2G, IL22RA1, MAFB, OVOL2, SLC25A30, MBTPS1, FRMD1, SCARA3, SAPCD2, RPP25, FUNDC1, OLFM4, DIRAS3, CD274, GBX2, ZNF157, TFRC, PLA2R1, CEBPB, HCRTR1, ABCG1, IGSF9, C2CD2, CPNE5, DEUP1, OSBPL6, GPR143, EVA1C, NPR3, MPZL3, ATP8B4, NECTIN3, SLC24A4, RNF152, TMEM119, ISG20, IGF2R, MNMIP1, SLC2A1, AHCYL2, ZNF750, NT5C3A, PAQR7, TDRD7, ULK2, RWDD2A, SAMD5, FOXS1, TRAM2, TBC1D2, TPK1, ROR1, CSDC2, SPOCK1, IL15, SMTN, POF1B, PXDN, DKK1, SYK, HOOK2, SMTNL2, APOBEC4, CCR7, LGALS4, TMPRSS4, SPON1, ABLIM3, RBBP8NL, GALNT1, SEMA3A, LINGO1, PPIF, TSPAN3, PLAAT1, RARB, SDC2, EGFL6, DIAPH2, P3H4, LRRC4B, ITPRID2, SCLY, DHRS3, SPTBN5, C1QTNF4, STK17A, PVR, RASSF2, CLDN1, CELF2, OTOF, FOXO1, MEX3A, MAMDC2, MTUS2, KIAA1217, SLC47A1, SLC40A1, TMEM212, NKD1, TRIM21, CHEK2, XRN2, CRMP1, RIPK3, NFAM1, SV2B, TMEM205, NCAM2, DGKD, FLRT3, RALGPS2, STYK1, GLI4, PROKR2, SLITRK4, FAM222A, ZNF274, FOXA2, TACSTD2, COL7A1, PADI4, STMN1, RNF34, ERLN, GCA, PSMF1, UAP1, PPM1D, GRIK4, BCAT1, NANOS1, CFH, PREX2, COL24A1, MC4R, NSMF, ARHGEF19, IKZF4, NDUFAF5, PRICKLE3, TLCD5, LY6H, GFRA1, DTX1, TAGAP, NIBAN2, WWC1, CRIP3, SLC35C1, PGM5, EPCAM, KCTD1, MDFI, MCL1, MYRF, RNASEL, DYDC2, IGDCC4, COLEC12, CPT1C, XPR1, SEMA5B, RHBG, FADS6, KLF6, FAM161A, EPDR1, PPA1, KIF1A, LRRC55, PRSS12, PLEKHH2, PABPC1L, ERBB2, IL18BP, EOGT, MKRN2OS, KLHL14, ZC4H2, ROBO3, FKBP5, BLVRB, OCLN, ANXA2, MARVELD3, CAPG, GPR34, NCS1, NFE2L2, SLC29A4, TRABD2B, GABRB1, TRPV2, PAFAH2, TMEM252, TRAFD1, PLAGL1, HRH1, CDH24, GRIK1, CLDN2, CMC2, MB21D2, BMP7, RNF175, PRRG3, CLMP, CEP295NL, ANKRD24, AR, LOXL1, DRP2, SRPX, PRRG4, ADAMTS14, DRC2, MRC2, PTPRZ1, SGPP2, PTPRR, HDHD3, PNPT1, TSPAN1, PDK4, COL12A1, PIK3R2, SLC23A1, PLPPR5, TRIP10, RGS5, ALAS1, SSTR1, ITGA8, DRAM1, PRIMPOL, BEGAIN, ATP13A4, RGS22, TSTD1, TYRO3, B4GALT1, DUSP14, PKNOX2, ZNF362, GALNT12, PARP14, CASP3, PLCXD2, ARHGEF6, IL31RA, IFIH1, LRATD1, BCHE, KDF1, EPHB3, HAVCR2, CDCP1, ZNRF2, TOGARAM2, SYT9, GLRX5, SOX7, NPTXR, BGN, PEBP4, USP43, KIF12, SRSF12, NPNT, NRXN2, PGD, GREB1, DCHS1, FUCA2, TMCC3, IFI35, TMEM106A, CLEC2L, LEAP2, STMN2, EMILIN2, GPRIN1, DHRS12, ACMSD, DYRK3, PPP1R15A, SLC25A27, SLC22A13, AHSG, CUX1, CXADR, TRAF1, IGF1, NHS, CACNG4, TSPAN13, CERS4, RUNDC1, SGCZ, GCNT1, ARHGEF16, ANTXR1, NUGGC, MVD, ALOX5, PIEZO2, APLN, OLFM3, AXIN2, PAPSS2, USP2, SRRM3, TNFAIP8, SPDEF, TOX2, LARS2, ZNF608, PBX3, SETD7, SFMBT2, IFI44, ADGRB2, ALOX12, SDC1, NDE1, TYK2, JUN, EFS, CORO2B, ADRA2A, HOPX, JADE2, TMEM140, NMNAT3, NHSL1, UBA7, TRIL, ZBTB16, RSAD2, ECM2, FGD4, COBL, LYSMD2, PRRG1, RNF114, GPR31, THEM4, FAM178B, SCARA5, CNTFR, GNG4, TTL, INHBA, F3, BICDL2, HOMER3, KERA, MFSD6, CLDN4, SNAI2, LDB2, TJP3, PRDM8, RAB24, EDNRA, SERPINF1, ANXA10, RIPOR3, SLCO2A1, SMPX, RIGI, KHDRBS3, HOXA10, CD53, FYN, MYZAP, ELF1, MROH5, INPP4A, IL17RD, DRC11, THBS1, FAM167A, PIRT, ABI2, EPB41, DPEP3, IRF9, HTR2B, TMEM40, MSMO1, SP5, SACK1A, IL6R, MERTK, PLEKHA1, RORC, CFAP91, PIR, ADAM22, ANK3, KCNIP3, SFRP1, NRXN1, CGN, CCDC149, PP2D1, MYH14, GFRA2, IFIT5, RHOBTB2, SIGLEC15, JPH4, CCDC6, ASGR1, COL5A2, JDP2, LIMCH1, CDHR5, RASEF, MX1, RAB25, COL5A3, NLRX1, TTC7A, CMPK2, DDIT4, GALNT17, C5, SLC37A2, RPS6KA3, BMPR1B, GPCPD1, DSE, OGFR, LRRN3, UCK2, ARHGAP33, KRT7, EFNA1, LAYN, FLNC, FZD5, LBP, DCSTAMP, FOS, SPAG17, ZCCHC2, CALCOCO2, CRABP2, PLCD4, RUFY4, RIMS1, SLC14A1, MMP2, GLT8D2, TMEM45B, FUT4, SPINT1, ANGPTL8, AQP7, SLC9A2, LSR, BDH1, AMPH, IER5, PALM3, MPPED2, CA4, ADAMTS7, RASSF9, PIM3, SLC35F3, ATP10A, MTARC1, HECW1, ATP9A, IL33, PSD4, POLD3, IRF6, DISP1, FOXP4, IRF7, TMEM37, RNF186, TENT5C, NEK2, ADRA2B, KIAA1549L, NDRG3, ARHGAP17, ADAMTS9, ZBP1, SERPINA11, UMAD1, ZC3H12D, MAST2, PER2, GPX7, PARD6G, FAM221B, DUSP2, GCLC, KCNS2, SLC16A11, SACS, DNAH9, VNN1, COPRS, CLYBL, NMT2, IL15RA, CDKL4, MYD88, PDE11A, RGS1, SPARC, AQP11, SDS, TBC1D9, KCNQ3, TUB, SYT2, GHR, IQGAP2, MTF1, PTN, TCAIM, DBN1, IFI44L, MSI1, FGF10, CRYAB, PIK3C2A, PARP10, BNC2, TRPV6, DLGAP1, NFIL3, SCN9A, MKI67, CD109, COXFA4L2, IFI6, CDK2AP1, S100B, NT5DC2, PIWIL4, CACNA1B, MEGF9, SLC25A28, FAM227A, SH3RF3, GLIS3, MS4A8, ECE2, TMEM200C, ST3GAL3, LAMP3, IRF3, NFE2L3, CHD5, PLB1, PRRX1, TCHH, KCNQ4, EPHX1, NEU1, SBDS, RFFL, GDNF, IFIT2, TRIM56, CTSZ, SPATA9, NUAK2, IL27, TLCD1, OSMR, GABARAPL1, NYNRIN, FASN, IP6K2, PLA1A, PLA2G4A, FITM2, COL23A1, SCIN, DAGLA, WSCD2, KIF21B, TUFT1, CCDC136, CTDSPL, BACE2, MAT2B, CASR, ACP5, USP54, FAM163A, MTA3, CHST14, PPP1R9A, SLC2A12, LOXL4, FBXO33, SLC7A6, CTH, STK4, LGALS3BP, FOLR1, AIFM1, HOMER1, SERINC2, AGXT2, NEURL1B, QPRT, DAXX, BICDL1, COL21A1, FAM171A1, IHH, GINS2, GABRA4, TCN1, ADGRB1, FGR, FOXP2, ISG15, KLF5, SH3KBP1, FBN2, ATL3, ANGPT1, RAD18, TRAM1L1, TGM2, UTP18, KIF26B, IFT56, RHBDL2, TMEM26, AHDC1, ADD2, IDH2, IL1R2, TLR5, GIPC2, IGFBP7, TREX1, PKP2, KLF9, CREM
Column: 40104_2025_1318_MOESM2_ESM.xlsx-S30-Unnamed_1

Paper: PMC12784515 (part 5 of 7)
